Paper: PMC5753623 (part 3 of 3)
Source: Rummagene, which extracts columns of genes from supplementary tables. Genes are given as human symbols even where the study used another organism, and not in the table's order.

Column: epi-10-27-s2.xlsx-Table_S13-Unnamed_3
Caption: Click here for additional data file
Genes (20): PHGDH, SLC43A1, CEBPB, DYRK2, PIP4P2, JDP2, HEMGN, LY86, SPTBN1, TRA2B, SLC7A11, LRRC8D, GATAD2B, GNAI2, H1-10, CPSF6, EMC2, TERF2, CUX1, GCHFR

Column: epi-10-27-s2.xlsx-Table_S14-Unnamed_6
Caption: Click here for additional data file
Genes (50): PRR5L, AATF, TMEM232, MTLN, SLC9A2, NCOR2, TIGD7, DROSHA, SFTPA1, ALOX12, SKAP1, PIEZO1, HRNR, IL20RB, PLOD2, LRPAP1, POTEA, SLC25A2, CRISP2, SAMD11, GPR62, NAV1, CILP, SPESP1, AURKC, CD1D, CLIP2, ZNF280D, MMP10, DDX18, APOB, AFAP1L2, GFRA1, PIWIL2, TMEM204, ZNF263, RGMA, IGF2BP1, ALG10, LMO7, PCDHB6, FILIP1, PRDM9, KCNG2, MARVELD2, ARID3A, OPRL1, SLC44A4, OLIG2, EIF2D

Column: epi-10-27-s2.xlsx-Table_S15-Unnamed_10
Caption: Click here for additional data file
Genes (16): AURKC, AATF, ALOX12, LMO7, POTEA, KCNG2, SLC44A4, SLC9A2, HRNR, PLOD2, TMEM204, SPESP1, LRPAP1, CRISP2, DDX18, TMEM232

Column: epi-10-27.nxml-Table_2-Closest_gene
Caption: respectively (Sidak-corrected p-value < 0.05). Nineteen regions were differentially methylated according to both models (**Table 2**)  Regions identified using the Comb-P method as differentially methylated in association with sustained maternal alcohol consumptionHRNRIFT140CRISP2TMEM232ALOX12DKFZp434C0631AURKCPOTEALOC100505738LMO7AK056817DDX18PLOD2AATFKCNG2SPESP1SLC9A2SLC44A4LRPAP1
Genes (16): LRPAP1, SLC9A2, SLC44A4, KCNG2, LMO7, POTEA, SPESP1, PLOD2, IFT140, ALOX12, AATF, TMEM232, AURKC, CRISP2, DDX18, HRNR
